Paper: PMC11637887
Source: Rummagene, which extracts columns of genes from supplementary tables. Genes are given as human symbols even where the study used another organism, and not in the table's order.

Column: fncel-18-1499719.nxml-Table_1-Gene
Genes (8): DNMT1, DNMT3A, DNMT3B, DNMT3L, TET1, TET2, TET3, UHRF1
